Source: Rummagene, which extracts columns of genes from supplementary tables. Genes are given as human symbols even where the study used another organism, and not in the table's order.

Genes (62): BCAP31 NISCH VAV2 FIS1 NSDHL USE1 CCDC167 NSG1 TMEM230 TMBIM4 VMA12 GNB1 MRFAP1 FAM241B PFDN4 ARPC3 SGCB CDC37 NOP56 LRP12 IFI27L1 SEC61G SERP2 STMN1 BNIP3 PYGO1 REEP5 ARLN APBA1 PCDHB10 TMEM256 ARL2 TMEM14A CD63 KIF9 BSCL2 RER1 IER3 TMEM147 RNASEK STX8 ERG28 IDS ATP5MC3 TMEM128 TBC1D9 GPM6A GHITM ATL1 TM9SF2 CDK5R1 CEND1 CREB3 SLC35B1 OST4 FUNDC2 SELENOK SPCS1 SMIM20 TMEM11 ARL6IP5 STOML1
Column: mmc2.docx-0-Gene; mmc2.docx-0-Gene_1
Caption: Supporting tables

Paper: PMC10704435
